Paper: PMC6651145
Source: Rummagene, which extracts columns of genes from supplementary tables. Genes are given as human symbols even where the study used another organism, and not in the table's order.

Column: fchem-07-00514.nxml--Cu-zeolite
Caption: decade for such a multistep cyclic process, and the representative results are summarized in **Table 1**  Representative Cu-zeolite performances reported for the gas-phase direct methane oxidation to methanolaIZA codeMFIMORCHAAEIAFXMAZ
Genes (5): FOXO4, MAZ, OPRM1, C11orf65, TCFL5
